Paper: PMC9341504 (part 1 of 4)
Gene lists read by software from the paper's tables and supplementary files (Rummagene). Names were converted to human gene symbols, whatever the organism studied; row order is not kept.

Column: supp_gr.276192.121_Supplemental_Table_S9.xlsx.xlsx-Sheet1-Unnamed_24
Caption: Supplemental Material
Genes (363): WNK1, MORC3, ANKRD12, BAIAP2L1, THOC1, TUT4, JAK2, PDE4D, TSLIG3B, NDUFAF2, TNKS, WARS2, KDM4A, ZNF638, NUP153, SPAST, SMC5, PRKCE, YIPF3, DOP1A, PPIL4, ADGRL2, CHCHD3, KMT2B, ZSWIM7, CTNNA1, AKAP6, ACACA, AQR, MSI2, ZNF496, TOP2A, AUH, FUNDC2, INTS13, CRAT, NEK6, PATL1, AFG3L2, HOOK3, EIF2AK4, EPCAM, NTN1, GALNT7, CCDC174, GLI3, PPP1R12C, PHF20L1, TRRAP, METTL3, TLK2, SUFU, HK1, GLYR1, THUMPD1, ADARB1, CTSC, C11orf24, LDLRAP1, LRP11, MYO9A, CNBP, FOXA1, KHDRBS1, FADD, NHSL3, RBM6, MED8, CCDC90B, SKIC8, EAPP, MBTPS1, TRAPPC10, USP32, ANLN, RBBP6, MAPKAP1, PRKACB, CHD8, CUX1, PDE4DIP, ADAM10, CBX2, C6orf62, TAF1, ZFC3H1, BIRC6, LRBA, CLASP1, DNAJC11, FBXW7, SND1, HMBS, NDUFV2, ROCK1, FMN2, CAMLG, ANKS1A, TRIO, CSNK2A2, HNRNPL, SMC2, SDC2, ZRANB3, TRMT61B, MMP16, PCSK7, PBX1, ZP3, ASXL2, RNF220, EPHA2, ESF1, KDM5A, SMARCD1, TCF3, CENPP, MGLL, ICA1, RAB3GAP1, SUPT20H, PRRC2C, HNRNPK, FMNL2, FAM53B, EXT1, DCBLD2, DDX17, TNIK, MIER2, DIP2C, CHUK, SYNRG, TSNARE1, KIAA0753, BAZ1B, FRYL, THTPA, RSRC1, PRKAR1B, KCNQ5, SFPQ, SAFB2, ZNF148, NAA25, POLA1, ATP11A, BDKRB2, HOMEZ, AP2B1, OGA, HSD17B12, CSNK1G1, PSMA1, UBN2, ARID1B, PCM1, TMTC2, DDX52, MYO5A, OGT, PPM1L, TUBGCP3, SEPHS1, TROAP, PAPOLA, DEK, EXOC4, AFF1, MTMR2, GON4L, PCBP2, SH3BP5, NASP, AFDN, CHD2, NF1, CANX, THRAP3, CHD6, XRN1, SRRT, MSRA, PRPF18, AP3B1, HNRNPH1, HLTF, PTPRS, COX15, PXYLP1, FBXL17, TINCR, SRSF11, SMC4, GPC6, DYNC1LI1, NUP58, INPP4A, SMC6, BABAM2, N4BP2L1, TRAPPC8, SLC25A33, RIMS2, REEP3, SRP19, DDX42, TRERF1, SLC2A1, TRPS1, CNOT3, WWOX, DDX10, HUWE1, B4GALT2, BTAF1, ZNF407, PPP2R5C, AFAP1, CNOT6L, TMOD2, THEM6, GRAMD1B, JARID2, PRPF40A, TCEANC2, CDC40, KANSL1L, NUB1, SSX2IP, PRKCA, CADM4, ANKRD11, NAP1L1, KATNIP, LRRC8A, CSTF3, CDC45, MSN, PRTG, TRAF7, GKAP1, UCHL5, TRIOBP, VEGFB, ZRANB2, PDAP1, NINL, RHOU, BAZ1A, ANKRD28, NDUFAF6, ARSB, CAVIN1, PHF10, RARA, SHTN1, PHF14, SNRPB, TTC3, CD47, CALM2, FBRSL1, NAA35, ALS2, POMZP3, FCHSD2, WDR33, SMC3, HS6ST3, SMAD2, SRSF5, MAP2K5, PHACTR4, SLC35A2, SMG1, SPIRE1, ZCCHC8, SPOPL, TPX2, ARL5A, TTC28, PDE3A, ATRX, ECPAS, PYM1, ADH5, ZNF318, UNC5C, MDGA2, SMC1A, VIRMA, U2AF1, RUNX1, PCLO, CBX5, NRCAM, PAN3, NEGR1, WASHC2C, HNRNPC, TAF15, CNOT12, SETDB1, SENP6, PRIM2, TPM1, SMARCAL1, SOD2, USB1, LARP4, ZMYND11, NHEJ1, FTO, PRPSAP2, TANC1, TMEM63B, YME1L1, TEX2, SYNCRIP, ABLIM1, PACS2, TRA2A, MECOM, DUSP16, E2F8, PHIP, DLG2, DNAJC1, P4HTM, RGL2, FGD3, BMPR1B, REEP5, FOXP1, CHST15, STAMBP, PFKM, MAP3K20, NEMF, MTMR6, KANSL1, PI4K2B, SLC4A7, KIF11, WTAP, DENND6A, PHF20, DZIP3, NOTCH1, OXR1, KDM3B, PHF2, YTHDC1, ECT2, CLOCK, GUCY1B1, SLCO3A1, ANKH, PAWR, MDM4, RBM26, SLC12A8

Column: supp_gr.276192.121_Supplemental_Table_S2.xlsx.xlsx-Sheet1-Unnamed_24
Caption: Supplemental Material
Genes (743): CYTH2, FANCI, CLASP1, TCOF1, ARMCX3, SLCO2A1, DDX1, SASS6, HEATR5A, CEMIP, RGS3, ADARB1, BMPR1B, ASAP1, HNRNPA2B1, DICER1, ANKZF1, CCDC93, HAPSTR1, RAPGEF6, ERCC4, BUD31, MLH1, RASSF5, FADD, DGKH, CD2AP, RBM47, PCCA, HIGD2B, THRA, PYM1, USP12, SLC12A5, SLC30A9, PANK1, ZFTRAF1, DIAPH3, LRIG2, SUB1, ACACA, KNDC1, PTGFRN, FBH1, SPRED2, SFXN1, MAP7D1, DLD, MBOAT7, ARNT2, JDP2, DHTKD1, MAP3K20, ING5, SPIRE1, LTV1, SHQ1, CCDC174, POLR1D, LRRC1, CHCHD3, TNFRSF1A, SLC38A10, TULP3, FBXO11, GTF2A1, BICD1, SHTN1, SLC37A3, IGSF5, ASMTL, MARK4, TRAPPC9, GCLC, SVIP, TBC1D9B, BCR, NUDT6, TOX4, MAP7, ATP5F1C, GSPT1, PATJ, CBFB, PAWR, FBXO3, SPG7, NADSYN1, RAPGEF2, BCL7A, ESR1, GNPTAB, SIN3B, FUBP3, NHSL3, SULF2, XRN2, COXFA4L3, PTPRJ, DUSP16, AGO2, ATXN7, MAPK14, ZCCHC2, ZNF280D, PCF11, WDR4, TMEM126B, NOL7, OAS3, SCFD2, WTAP, SLC25A33, BRIX1, AP4B1, MAP3K1, POLR1A, LRBA, IMMT, RTF2, UBXN2A, PTAR1, GABPB1, TRMT61B, WDFY1, PPP3CA, RSPH3, SLC13A3, PNPT1, GET4, AGAP3, RPAP3, DEXI, EHMT2, RNF214, SYMPK, TXNDC9, ZNF462, JAK2, MAD1L1, TANC1, PPP1R7, RAD50, KRI1, TAOK1, GNPTG, TBC1D10B, EIF5B, LDLRAD4, PTPRK, TTLL5, CCDC170, RNF168, ALDH3B2, FANCA, PLK2, GOLGA2, PHTF1, WDR62, NBPF15, VAV3, ARHGAP39, DEF8, CDKN2B, TRAF7, RSF1, TTC27, PBRM1, ANKLE2, NUP214, DPY19L3, OGDH, LSR, PTER, VPS33A, MAML1, SEC24D, FIP1L1, ST3GAL4, RASA1, EXOSC8, MPRIP, TRAPPC10, VANGL1, TRRAP, MSL1, CDH3, GFM1, HDDC2, IMMP1L, CDK5RAP1, MTRES1, RBFOX2, MATK, EPS8L1, RRP1B, BAZ2B, HECTD4, SYNRG, STK3, STAG1, THOC2, ANKRD17, CD44, NEDD4L, PTPN14, AUH, STAMBP, FCHO2, STK10, ANKRD28, STAU1, ZNF227, NT5C2, KCTD1, CLEC16A, ATP6V1G1, NDUFS7, GNB5, TRIM33, DMWD, LRP6, DIAPH1, YY1AP1, SRP19, PPP1R13B, DNAJC1, KCTD21, PITRM1, SEC23B, ETS2, RPS25, GLI3, UBE2O, SLBP, PTK2, PCED1B, INPP5A, HSF1, CTTN, MYEF2, TIGAR, DDX3X, ZC3HAV1, YWHAH, VIRMA, CCDC88C, APBB2, PSMD6, BTAF1, PGM3, CHUK, UQCC2, MTARC2, KIF11, TTC17, ADCY1, ENTPD4, TXLNA, CSTF3, PPA1, STK11IP, RGL2, UTP20, HTATIP2, METTL9, WIPF2, STRN3, IWS1, IQCB1, GPR180, ORC3, GMDS, DHCR24, FXR1, AGK, DENR, EXT2, MPND, KIAA1958, MELTF, PHLDB1, NDC80, ADCY9, ACAT1, NBPF1, TROAP, DOCK1, FDFT1, SMARCB1, CRELD1, NOM1, C11orf24, KIF3B, PUM1, CARMIL1, AURKB, RPS19, ASPH, FBXL20, KMT5B, WNK1, EPHA4, SPATS2L, CDC37L1, CHAF1A, AOPEP, ERP44, RPAP1, TBC1D8, CNNM2, RCOR1, MOB1B, POLA2, MOSMO, PRKACB, RPUSD3, PQBP1, TICRR, RIMOC1, CAMK1D, PPP2R5C, UBE4B, SELENOO, CMTR1, FOXK1, SIRT5, CACYBP, SLC39A6, DDX10, TCAIM, RHOBTB3, PHLPP2, EHD4, SLMAP, CMBL, GAA, CKAP5, SLC27A2, ATP6V0A2, EIF2D, HEXD, YEATS4, CBLB, RTF1, RBM27, ZDHHC4, COA4, CYP4V2, EEF1A1, BANP, LRP11, THRB, TLE1, RREB1, ACBD6, RAI1, ORC1, ZNF318, TRIM27, WDR53, CDIN1, RHOD, PTGR2, HOOK2, ATG7, KIAA0586, GALNT10, RASEF, HSPA5, NUP58, SETD1B, ALG9, SFMBT1, MSI2, EPB41, SLC1A5, CRNKL1, PUS1, SCRIB, EIF4B, SMARCC1, MAP2K5, UBXN7, AKAP11, ZNF875, NEMP1, SECISBP2, PRPF18, EIF2AK4, POLE2, CHCHD1, KCNK15, SYT12, NGDN, CLIP1, NBR1, LRP5, EFCAB11, YIPF6, ZNF250, RWDD4, ADSL, KCTD2, CCND3, ITPR1, ZNRF3, SGO2, CHPT1, DDB2, ABCC3, RPS6KB1, ARHGEF17, TSKU, KIF16B, AIFM2, PCYOX1, NSD1, SH3BP5, TYW1B, TOPBP1, ADAMTS19, TUT7, WDR20, PLSCR1, RPUSD2, PCYT1A, CHEK1, SYNJ1, NSMAF, CEP68, NASP, MYH14, EIF3H, HNRNPH1, ZNF726, SEMA4C, IFT140, MNT, EP300, ZNF217, LCOR, KLC1, LSM7, SIN3A, MYO5C, SMAD5, AKIRIN2, PHF12, TERF2, PSMD13, ARPC2, VPS35L, TRIQK, DSP, MOCS2, NRF1, MTHFD1L, OTULIN, CUL3, GOLGA4, USP14, IGF1R, DDX19B, RBM33, CAPN7, PMM2, RABEPK, ZNF148, SMAD2, PLPP2, MACF1, EXOSC4, RHOU, ARHGAP10, PCNT, MAST4, APEX1, AGPAT3, TMPO, CDC50A, ELF2, CALCOCO2, DENND1A, DNAJC3, ARL1, ADD1, ARFGEF2, PREP, ZNF263, SCRN3, TCF7L2, FKBP15, LRRFIP2, RNF220, FAM120B, MORC4, PIGQ, MRPS28, ZDHHC5, ZCCHC14, CSDE1, DNAJB11, FOXK2, RUVBL1, TARS3, SDHAF2, LTO1, MMP15, TSPAN14, MORC2, CCND1, TRAPPC12, TLK1, SHROOM3, VWA8, ENTPD5, SUPV3L1, PSMD8, CCNL2, BICDL1, ABCC10, ARID5B, STK24, DPP9, SLC25A51, MTERF4, CFDP1, SERINC3, CRTC3, PARD3, NAP1L4, SBNO1, ERMP1, PTPN18, CDC42BPB, CBX5, MRTFB, METTL2A, WASHC5, EXOC3, MSH6, AP1G2, HECTD1, DTNA, CENPF, TWSG1, ANKRD11, DELE1, WDR43, HDGFL3, INTS11, MGME1, BAZ1A, NKAP, RAB11FIP3, EIF4E2, SMYD4, TTC12, DNASE1L1, COG3, C16orf46, GALNT2, CENPP, MRPL1, COL4A5, NDUFAF6, RET, MIER2, EMC3, SELENOS, LAMA5, PHKA1, GTPBP4, KIF21A, SMC5, UBE3B, VPS9D1, TBL1XR1, EXOSC10, GFRA1, EPCAM, TMC4, MEF2A, ASXL1, HERC1, CAMSAP1, P4HB, POLR2K, PREX1, LRPPRC, FAM168A, NEK7, STK38, STXBP1, LMNB2, HSP90B1, FBXW7, ATP1A1, SEL1L3, DENND2D, PSIP1, GTF2H2, PXMP2, OCIAD1, PCBD2, NELFA, NCOA3, FBXL12, HIVEP1, TTC3, FOCAD, FLAD1, DYRK1A, NDUFA10, FBXO34, C2CD3, ZNF688, UTRN, FOXA1, USP37, PFKP, MRPS7, ZFP36L1, EIF4G3, HMMR, LARS1, ANKRD40, FNIP1, ARIH2, GRK6, SH3BP4, AIMP1, ARHGEF2, SRSF7, SPINDOC, BSPRY, CHD2, EHMT1, ZNF138, BOD1L1, UBE2G2, XRN1, WWC1, EIF3E, HELZ, DCAF10, LZIC, ATL2, GSR, GLYR1, DARS1, PLEKHJ1, PPM1L, SNW1, NDST2, CSNK1A1, NDST1, DNAJC11, ESYT2, SETDB1, POM121C, LENG1, PXYLP1, CCNC, ECT2, EEF2, TP53, RBPMS, HOMEZ, DNAJC2, APAF1, QDPR, UFD1, BRD2, PPP2R3A, UCHL5, NSMCE1, MED23, ADK, CHAMP1, TYW1, GLB1, SF3B3, OSTC, NFIA, EXOSC3, NUMB, KDM1A, SLC25A46, CDKAL1, TADA2B, SH3GLB1, KLHL12, C9orf85, PCBP2, DHX15, HACD3, TAF1, DIDO1, KLHL36, FOXN3, SLC12A9, MARVELD3, PYGL, WASHC3, SQOR, PPP1R2, BAZ1B, GGH, RNF130, TUSC3, FNBP4, SKA3, ATRX, EZR, KIF5B, HM13, ELP6, CCDC57, SMARCA4, ZRANB3, AKAP10, MAN1A2, ATXN7L1, BLTP2, DNAJA3, RBBP8, PLXDC2, PRR11, CBX2, KIF2A, CNOT3, HSPB8, MTOR, IPO5, NOTCH3, RING1, TP53BP2, RUFY1, TUBD1, ENPP1, COG7

Column: supp_gr.276192.121_Supplemental_Table_S4.xlsx.xlsx-Sheet1-Unnamed_24
Caption: Supplemental Material
Genes (831): PTK2, ZNF573, WNK2, VPS13B, MAK16, TARDBP, SCAPER, DNAJB14, RAF1, ACTN1, BMPR1B, DRC4, THEM6, TANC1, PNISR, GNPTAB, LMAN2, TOP2B, RAP1GDS1, SLC37A1, CLPX, RASA2, ARK2N, CHP1, ZNF517, P4HTM, FAM234A, CENPP, PTPN18, ADAMTS19, RGL2, ZFTRAF1, MECOM, CELSR2, SPAG9, SERPINB9, IFT140, RPS6KB1, ZNF106, RPSA2, IMMT, THUMPD3, CEP104, ZNF93, BMP7, TNFRSF1A, MSL1, PTDSS2, NHSL3, CEP68, FUBP1, PXMP2, SQLE, DIP2C, ANKRD13A, CBS, UVRAG, KCNK15, SLC35E1, MAP3K5, CTNNB1, LYST, PITRM1, FAM91A1, NGLY1, BLTP2, STPG1, RPTOR, NAP1L4, VPS13D, STAU2, CSPP1, BRIX1, LRRC59, KATNIP, UBR5, MBTPS1, OS9, ZNF12, EIF3E, SET, TASOR, FAM168A, ATXN7L1, ARID4B, NFATC2IP, ADIPOR2, NPNT, MYL12A, KANK2, MARCHF6, TP53, ZRANB3, CAPN15, PBX2, SPIRE1, BET1L, AP3B1, DCUN1D5, CTNNA1, LRP8, BAZ1B, NCAPD3, NAMPT, WDR62, CSTF3, INPP5A, ATM, AGAP3, CSDE1, CIAO1, PREX1, UQCC2, NRF1, SRGAP2, GOLGA2, ZNF490, GFRA1, ZNF646, MAP4K5, HK1, SASS6, SART1, PLEKHA8, RSF1, EEIG1, TRIM33, PSKH1, ETS2, TMPO, RCAN1, AOPEP, STK3, OCIAD1, PFDN4, MTARC2, RIPK1, CLSPN, KARS1, PCYOX1, GTF2I, CBX2, DYNC1LI2, UPF2, LARS1, ZNF451, RC3H2, ABCA3, RNF220, ZFYVE28, HNRNPH3, QDPR, PTPRK, FGFR1OP2, NAV2, TCHP, DOP1B, NDST1, FLAD1, KLHL18, SLC19A1, DNAAF9, CCDC93, ZNF138, GLRX3, SQSTM1, TMC4, KIF20B, PYGO2, DRAM1, GLB1, AP1M2, SMIM14, CCDC57, LRIF1, GSK3B, ZNF644, KIAA0513, BOD1L1, HOMEZ, DNAJC5, SLC25A37, ZNF350, RPS5, SMARCA4, FBRSL1, B9D2, TOMM70, POM121C, POLR3C, SKIL, TRPM4, CHST15, CAMK1D, MAPK8IP3, NDUFV2, SYNE2, RANGAP1, NOM1, RPL32, SNX14, LRRC41, MRM3, RPUSD2, WDR4, ZNF83, SIN3B, ASB7, ASXL1, SGO2, PRPSAP2, TROAP, FCHO2, AVL9, PHC3, CHCHD3, CRBN, NOMO1, TERF2, PYGL, SETD1B, ZNF197, STRAP, CD46, NDST2, CAPZA1, ZNF250, RACK1, AGPAT5, UBE2K, PNN, TBK1, GOLT1A, ANP32B, GAK, SHTN1, SYTL2, ZC3HAV1, FANCA, TCFL5, TES, KANSL1, ENKD1, UST, FAM120A, CDV3, PYM1, FNBP4, RASEF, ZNF704, NFIA, CFLAR, EIF2B1, TANC2, PPP6R3, PDCD2, SELENOO, PRPF40A, PPARG, CPSF6, PPAT, CBFA2T3, NASP, CHD4, UTRN, VPS13A, BFAR, TPM4, CAST, SERINC3, RPS19, AP1G2, ZNF18, HDIP1, TSKU, SPIRE2, ANXA11, MAPK1IP1L, ORC3, ANKRD50, ABCB8, CUX1, POLG2, ELF2, VRK3, FAH, HADHB, ARID1B, RNF214, DELE1, ARHGEF10L, UBA2, NT5M, GOLGA5, ZNF714, ENAH, UNKL, CNST, ATP1B1, ZBED4, NSD1, FOXN3, CTR9, SNAPC5, ANKRD11, KNSTRN, C10orf143, BCL7A, RHOF, EFCAB11, SMAD2, NDC80, MASTL, PPA2, CEP89, ANKLE2, SOS1, RPL27, SEC14L1, SDHAF2, DDX3X, BRWD1, NUCLEOLIN, LATS2, CFAP206, VSIG10, BPGM, EIF3D, SLC16A14, AIFM2, VPS35L, MBNL1, MAN1A2, RPL4, ZNF81, RAB6A, PATZ1, FLOT1, DIDO1, YY1AP1, GLS, METTL4, SBDS, DTNA, MIER2, TRNT1, FOXA1, ZGRF1, EEF1D, ATXN7, DDX31, SH3BP4, FNBP1, EML4, CCND1, ZKSCAN1, SSBP2, CDC5L, SRSF5, MYCBP2, ZNF254, METTL13, BACE2, BCR, NUDT19, THOC2, MYO1B, PATJ, TIMM8A, ZNF146, TOR1A, NCAM2, TNKS2, PKD2, CWC27, ZNF257, KAZALD1, PBRM1, SUCO, ARMC9, MICAL3, CSNK1A1, PIK3R1, MRPL43, USB1, YWHAZ, ERLIN1, TAOK1, AKIRIN2, EHMT1, ZNF486, CBX5, PPP1R11, ADH5, ANAPC5, CLEC16A, TC2N, ARHGAP12, CDC50A, RBM17, CLNS1A, CHPT1, PPP6R2, CDC25C, ARID2, SMYD4, DMWD, HNRNPA2B1, TUBD1, ZNF480, WDR41, GUCY1A1, LSR, SZT2, MED13L, HNRNPC, STAG1, LYAR, CEP63, LRP5, NIN, DGKE, PPP2R5C, ZNF732, ASAP2, FADD, CCDC124, AP2A2, DLG5, MOB1A, LRRFIP2, LMBRD2, PRR11, UBXN4, SLC20A2, HADHA, BECN1, TRUB1, HSPA9, JMJD6, GPR63, BDH1, PHF6, MAD1L1, BANP, STX2, XRCC3, AATF, NUCKS1, NR2C2, GRHL2, ZSWIM9, WTAP, STK39, ACTN4, TRA2B, NFIC, MCM3AP, RBM4B, CDC73, CCDC97, ZNF875, RMND1, C17orf67, NEU3, KMT5B, NOP58, HNRNPAB, GLI3, ZNF429, SSH2, ETF1, KLC1, CHD2, ZNF726, BMP4, PARD3, FDFT1, RNF213, ST3GAL4, UROS, SLC38A10, MOSMO, EPN1, ERCC4, PKNOX1, RFWD3, ARPC5, NAT10, SIRT5, TMEM268, AGPAT3, HDAC4, PPP3CA, SUFU, TRAPPC12, TCAIM, ATOX1, LSM8, TASP1, NBPF15, GLOD4, JAK2, ERH, TASOR2, GALNT10, FKBP15, ABCC3, TRIM4, CDK5RAP1, RAD54B, SFSWAP, VAX2, CAMSAP3, TMEM209, WAC, RILPL1, CHLSN, SLMAP, MRPL19, INTS11, MAST4, LANCL2, OSGIN2, ATP2A3, MDH2, USP31, RAD21, APBB2, MIA3, DYNC1LI1, FANCB, NT5C3A, MCC, STARD13, ZNF587, IQSEC1, FCHSD2, OSBPL1A, SLC25A46, SDHA, ING5, PPFIBP1, FLOT2, USP32, COX17, LRP6, SETDB1, TAF1D, PRPF40B, CRTC3, PTPRS, ECHDC1, SCAI, PPP1CB, TOP2A, RNF168, ZNF675, IFT88, ALS2, TCF3, TCEA2, UBE2O, NEMP1, PLEKHG6, SETD5, WDR46, ESR1, HAPSTR1, GTPBP4, PRMT2, PRPF18, ANKEF1, NOMO2, POC5, GLYR1, MGAT1, MGME1, CAMKMT, PHLDB1, NAP1L1, FBXL18, SLC39A9, CCSER2, GABBR1, UBN1, PCF11, ZMYND8, PDLIM5, ZNF85, SCRIB, TPM1, GAPVD1, TM9SF1, SLC7A1, NCBP3, NMNAT1, NUP160, OGFOD2, SRRM2, PVR, NDUFS7, TBC1D9B, RET, PRDM2, GTF2H2, GTF2F1, UBE3A, ZC3H7A, CELSR1, USP12, SEC16A, TWSG1, TDG, PARPBP, USP39, CALCOCO2, DCAF5, LIMK1, ARHGEF17, SLC25A24, ARHGAP11A, ATIC, RPRD2, EXOSC4, RASA3, NUP210, RNF123, TADA2B, ZNF33A, CCT4, PRPF3, PHIP, ZNF791, VAV3, UQCRC2, NNT, DENND1A, NELFA, COBL, LIN52, XRN2, SCD, ZCCHC2, GOLT1B, WWC2, KRIT1, FOXK2, PPP1CC, EPHA1, ZNF544, PCBD2, PTCD3, PAPOLA, EMC2, YTHDC1, RNF4, GSPT1, OPA1, ASMTL, NLK, PNPT1, GALNT7, PCDH9, ATRX, PARD3B, TAF1, DHFR2, ZNF680, JDP2, SNRPB, TYW1, ZNF100, RBFA, STX3, ZNF226, ATP6V1C1, BRD2, ARFGEF2, FOCAD, PHF20L1, NEU4, SRP19, ACOT8, HOOK2, INCENP, ERCC1, BHLHE40, DNAJC21, TRAPPC10, MYEF2, MYO5A, MBOAT7, TRMT61B, COX6C, BCAS3, CHST8, SRSF10, SNX5, PHTF1, RAI1, KCMF1, ERGIC1, DHRS4L2, AP1M1, ANKRD12, BICD1, MORC3, PDE4DIP, KNDC1, ETFRF1, EIF3J, MPRIP, EXOSC3, ARID5B, EIF4B, NBR1, HEXB, SIN3A, CNDP2, ACOX3, TLE1, CCNL2, ARHGEF7, TM9SF2, MAP4, EGLN3, PRKAR1B, RSU1, INPP4B, ANXA5, ATP6V0A2, SCFD2, IFIH1, WDR45B, TSPAN14, SYDE2, PUS1, LRFN1, RB1CC1, APPBP2, PHF20, PRKX, CHAMP1, CD44, FANCD2, BAZ2B, DHX15, TK1, CDC42BPB, CREB1, LRPPRC, KCTD1, TMEM201, RHOBTB3, REEP3, EMC3, CAMTA1, SLC25A42, COG3, SULF2, INPP5E, TMEM87A, SEC22C, SEC63, POLH, SULF1, TRIO, SEMA3C, FAM120B, NCOA3, ST8SIA4, ZNF124, STXBP5, GTSE1, DENND2B, ARMCX6, KIF13A, ZNF320, EIF5, NBPF1, ZNF264, ADK, MED31, SUB1, TMED10, NUCB1, VWA8, HEBP1, RAB11FIP3, FUBP3, EXOC3, KDM3A, PITPNB, RPS18, NOL6, MLLT6, ASPH, FBXO34, MED13, POLR1D, CMBL, SRCAP, VAMP3, ERBB4, SUPT16H, STX5, HLA-A, NUP210L, PDS5A, TMOD3, TCERG1, OGDH, NDUFA8, SLC25A33, PLS3, OBI1, DPM1, RAB10, HDGF, IGSF3, DYNC2LI1, ICA1, PSMA5, FKBP9, BRIP1, PLS1, LDLRAD4, MTRF1, WDFY2, UNK
